Gene lists read by software from the paper's tables and supplementary files (Rummagene). Names were converted to human gene symbols, whatever the organism studied; row order is not kept.

Genes (12): ZNF696 NMT2 PCDHA10 WIZ FAM193A MT-CYB AFF1 MT-CO3 GK2 BCOR KLHL36 AP3D1
Column: 40478_2021_1248_MOESM1_ESM.xlsx-Table_S1_List_of_case_1_SNVs-Unnamed_1
Caption: Analysis of copy number variants revealed a **1**  Additional file 1. Supplementary Tables 1 & 2: Single Nucleotide Variants (SNVs) and Copy Number Variants (CNVs) identified in case 1 from WGS, Supplementary Tables 3 & 4: SNVs and CNVs identified in case 2 from WGS

Genes (17): AURKA E2F7 GAREM1 CIMIP6 LRRTM4 CGREF1 MALRD1 DNAH6 RPUSD2 MAMLD1 RET NDUFAF5 ASCL5 CNN1 HIPK2 LCN8 WDR19
Column: 40478_2021_1248_MOESM1_ESM.xlsx-Table_S3_List_of_case_2_SNVs-Unnamed_1

Paper: PMC8422739
